Paper: PMC3865347
Gene lists read by software from the paper's tables and supplementary files (Rummagene). Names were converted to human gene symbols, whatever the organism studied; row order is not kept.

Column: pone.0079843.s003.xlsx-Time_effect-Unnamed_2
Caption: (Table S1 and **Table S2**)  Selected genes modulated by Nutlin-3a treatment. Genes differentially expressed between Nutlin-3a and Nutlin-3b treatment (class effect – Table S1) and between time points (time effect – Table S2) are listed.(XLSX)  Click here for additional data file
Genes (137): DHFR, KITLG, CDC25A, INPP5D, PLTP, THSD7B, TFDP1, MAFF, DRAM1, STC2, COLEC12, SLC4A11, MMP10, TNFRSF10C, LPL, CALCA, GPM6B, JAG1, DRAXIN, BRCA1, TAP1, CCND2, GAL3ST4, GINS2, TRIM22, CDH4, TAF7L, CNTN2, SPON1, LIPG, HSPA4L, MYB, NACC2, PIDD1, LIX1, MDM2, IL1B, PLPP3, NECTIN4, CDKN2B, MCM6, COCH, EGR3, ANXA4, UHRF1, CENPU, SLC7A11, COL11A1, BRCA2, FN1, CDC45, FBN2, SULT1C4, AJUBA, ALPK2, NKAIN4, GLS2, NHLH2, ACKR3, EPS8L2, PHLDB3, HNMT, SST, TNFRSF10A, PLD5, SCN2A, LRRTM2, GASK1B, KLF4, GFRA3, CDCA7, CCNE2, PTGS2, BHLHE40, SLFN5, LURAP1L, KHDC1, EBF3, TEX15, PHLDA1, PAPPA, NUPR1, CDH10, CDC6, LRATD2, YBX3, MBD5, E2F8, ACTG2, RAD51AP1, RCAN1, MOCOS, PCSK1, HS3ST4, KCNE4, ZNF750, VSNL1, FBXO11, SHISA3, MAST4, NLGN1, SULT1E1, CSTA, SPATA18, VDR, ZNF367, H2AC6, CSGALNACT1, RUNX2, PDE4C, CYSRT1, BACH2, FDXR, ASCC3, HMOX1, ISLR2, ID4, GDF15, THBS2, TMEM178A, RAD51, NUP160, IL13RA1, DTL, ABCA1, CNTLN, SGCG, MCM10, CHAC1, INHBE, PCLAF, ATAD2, CDH8, FIBIN, CATSPERD, TCF7L2, PDS5A

Column: pone.0079843.s004.xls-Sheet1-Unnamed_3
Caption: and **Table S3**  Correlation of the 25 genes with survival in discovery set 5. The list of the 25 genes repressed by p53 and the correlation of their expression with stage of disease in 56 neuroblastoma patients are shown.(XLS)  Click here for additional data file
Genes (25): RFC3, DHFR, SRSF2, CHAF1A, CCNE2, ZWINT, POLE2, CDC7, RFC5, USP1, MCM4, MCM2, TRIP13, RFC2, CDC6, MCM3, MCM6, SKP2, BARD1, MCM5, SNRPA1, RRM1, BRCA1, RRM2, HNRNPDL

Column: pone.0079843.s002.xlsx-Class_effect-Unnamed_2
Caption: (**Table S1**)  Selected genes modulated by Nutlin-3a treatment. Genes differentially expressed between Nutlin-3a and Nutlin-3b treatment (class effect – Table S1) and between time points (time effect – Table S2) are listed.(XLSX)  Click here for additional data file
Genes (847): SLC8A1, IMPA2, KHDC1, HBEGF, RABGGTA, BBC3, CBLB, CSPG4, CHD9, PRKAB1, KRT14, SOX2, PCDH18, MORC4, E2F7, SOX9, PPP1R14A, MCAM, SLBP, CYSRT1, HIC1, PRDM1, RGS20, CBX5, BBS7, DSG2, RRM2, FAT1, NHLH2, HRAS, ASF1B, PTBP3, ZNF600, LPXN, ARAP1, TRAF3IP2, PROCR, SERPINB2, KAT2B, MSH6, CRTAC1, KDM6A, ZNF658, SVIP, ANPEP, HS3ST3B1, LRP10, SRGN, SYTL2, NQO1, RETSAT, PSPH, SDSL, EGR1, CCP110, COL4A1, SIAH1, CYRIA, LRATD2, GALNT3, RHOJ, CYP4F3, LMO3, ITPRIPL2, SCN4B, CPEB2, RBM43, ADCYAP1R1, EPHA2, DENND2D, LINS1, MYB, E2F1, COL5A1, PIDD1, BEND7, EPPK1, AKR1C1, REV3L, SUPT16H, PLK4, PHLDB3, FDXR, POLA2, SMURF2, GJC1, KCNN4, SLC30A1, CDC42EP4, DTWD1, ABCA1, ANXA3, TRMT2B, AXL, KRT17, EDA2R, VPS41, DZIP3, BTG3, ZNF750, RCAN3, SHROOM2, PRIM1, B3GNT2, SLC29A1, SRPX, MGST1, SERTAD4, OPTN, SULT1C4, SLC1A2, ETV5, ARHGAP5, TNFRSF10C, PARM1, PPM1D, PLK2, MOSPD1, APOD, ZNF564, HHAT, SLC16A4, ZNF654, HIC2, ATAD2, DOCK9, PLPP4, IKBIP, NCOA3, TMEM178A, DUSP6, YBX3, DCTPP1, NPEPL1, TRIM26, POLD3, AJUBA, CSTA, TANC1, CMBL, TBC1D2, SNTB2, RLIM, SCHIP1, SGMS2, TICRR, ALOX5, RFC3, THBS1, COTL1, CCDC177, MSRB3, KCNS2, EOGT, DHFR2, PLCD3, ARFGEF2, FEN1, KCTD12, MCM7, FAM199X, NUPR1, CEP85L, TAFA2, NUDT12, TRIP13, SOCS2, CTSC, PCDHB16, KLF4, TRAPPC13, ISYNA1, HIRIP3, DHFR, HES1, CDT1, BAX, RABGAP1L, SUSD6, CGRRF1, KCTD18, GNPTAB, CPEB4, XPR1, PCDHB6, ELL2, REEP2, PLD5, ACSL4, DAB2, MAST4, ACYP2, LITAF, NCEH1, SLC4A11, ELFN1, CNTN2, PDLIM1, DDX43, MCM4, TMEM131, LIMS3, TRA2A, ERLIN1, AHNAK2, PNMA2, COL15A1, UNC5D, WNT5A, GLIPR1, PHLDA1, IER3, HLF, CD55, CDC50A, SNX21, PHLDA3, CCNE2, PID1, RBM38, DKK3, TAB3, KLHL28, MCHR1, DDX54, ADTRP, LATS2, FAM110B, SRA1, LIF, FANCI, FLI1, IGFBP7, TRIM5, HPDL, HERC5, UBE2T, SCD, CHST6, GLT8D1, PGGT1B, PHF14, DNAJB4, PTCHD1, PLCL2, EMP1, SKA3, NECTIN4, DDX11, OSBPL3, PLCXD1, TSLIG3C, LPL, ALDH1L2, MYO5A, LIX1, NCALD, ADAMTS3, LRRTM1, ARHGAP42, UGT8, FGF1, TMEM87B, KIT, NT5E, TRIM32, MYCN, NRG1, TK1, COQ8A, ZNF571, ABTB2, TRIAP1, ZMAT3, DDIT4, RMI2, CENPI, TNFRSF10B, SLC7A2, NOPCHAP1, GRAMD2B, AGBL5, RRM2B, TFRC, VMP1, AMZ2, USP1, E2F2, NID1, F11R, SHROOM3, PLXNB2, CDCA7, PTGS2, ANGPTL4, NDUFAF7, FRMD4A, NADSYN1, TIPIN, TFPI, ANXA1, LIPG, CABYR, PPL, CTBS, FAM174A, RHBDF2, CDH10, TBK1, WWTR1, TCP11L1, IL7, CACNG2, MKI67, GADD45A, ZNF846, FRS2, PERP, APAF1, VDR, NDRG1, DORIP1, AK1, PRPF38B, RAD51C, SPTLC1, ZNF79, PTHLH, CLSPN, WLS, GDF15, TCF19, NMRK1, COL1A1, GINS1, PRICKLE2, PGAP1, GCC2, ID4, RPS27L, CADM2, BAALC, CATSPERD, CCNG1, RADIL, GCLM, STIP1, SLC8A3, RFX7, UNC5C, HSDL2, S100A11, LY96, PCDHB14, POLH, HAS2, TRAK1, PCLAF, LCAT, PTPRE, PSD2, C1orf21, UHRF1, TGFB2, SGMS1, PAICS, PLAGL1, FRZB, ADAM12, SCIN, MAFF, MET, ZNF562, LMNA, CREBRF, DGKA, MINDY3, ARC, BCL10, KLHL23, SHISAL1, CRYZL1, ORAI2, KLF12, IER5, SLFN5, FAM149A, SLITRK5, AQP3, PRNP, PDZD2, CCN2, SKP2, KDM4B, PRKX, BTG2, H2BC21, NIPAL3, EPS8L2, TOB1, TMEM116, PLEKHF2, ZNF596, PAQR4, GALNT14, SKIL, CBX2, CSNK1G1, LACTB, GPX1, GLIS3, HMGA2, SRGAP3, UNC5A, POMP, SPATA7, NTHL1, NOTCH1, EDEM3, EPS8, C6orf62, CLASP2, FRMD8, RIC1, F2RL2, KLHL24, UBASH3B, ISCU, SHANK2, STEAP3, PHACTR2, SMTN, NOLC1, ZNF440, HIGD1A, ALG10B, CD44, PPIF, FAM13C, PLCL1, ASB1, NTN4, TENT5A, ME1, CSGALNACT1, MFAP5, ADAM23, E2F8, CES2, DCP1B, ALG10, NKAIN4, DDR1, ORAI3, PDE4C, STING1, STXBP3, TRAF4, DTL, TIMM21, SNCAIP, CRIM1, ULBP2, CHEK1, CALB1, CDC6, PPP4R3A, HUNK, PCGF5, TP53INP1, AUNIP, MIMS2, GPC1, GGA2, SLC1A1, PKMYT1, CHMP4C, STAMBPL1, PSTPIP2, BRMS1L, ZNF667, NASP, IL6, SPATA18, TNFRSF10D, NEDD9, TAF7L, RFK, CTSV, NFIA, TAF3, GOSR2, ZBTB20, PTP4A1, PPAT, FAM169A, MTMR6, PDGFC, PDGFA, ANKRD18A, STON2, LTBP2, GBE1, ARHGAP22, ZNF337, SYNC, MXD1, FERMT1, NPHP3, H2AC6, DRAXIN, EPHA7, ARFGAP3, LIMK2, PTER, KCNC4, PPM1A, KCNB1, TM7SF3, S1PR3, MAP2K6, CDC25A, MYBL2, NACC2, ITGA3, FAM241A, FOSL1, F8, RGMA, TNFRSF10A, LAMP2, CARF, CENPM, MCM2, DUSP4, KRABD4, COCH, AEN, CROT, ZNF277, EMP2, UBR5, POLE2, SLC60A1, PTGFRN, EXO1, PTGER4, GPR37, PAPPA, GUCY1B1, MSX2, LURAP1L, RIT1, PCMTD1, PIEZO2, AKR1C3, DNAJB14, LINGO1, F2RL1, GPX8, KCNMB2, SLC35F5, PRRG1, ESCO2, ANKRA2, TP53I3, CAV2, TAP1, RAB1A, MAP7D2, ZNF706, BTBD10, CLDN14, PGF, HRK, SLC7A11, CXCR4, LRRTM2, IL13RA1, PANK1, IL11, RPP25, CERS5, RFC5, STX6, SERTAD1, NXPH2, AGA, MCM3, MIGA1, WDR76, COL12A1, WDHD1, SAT1, DTX4, ID2, DUT, PARD6G, INKA2, AP1S1, ITGA2, SP100, TMEM68, NLGN4Y, DZIP1, PPP1R3E, ZNF367, CDC45, ODAPH, ANXA4, SGTB, XPC, EFNB1, ANP32A, METTL8, MCM10, PLAU, CAVIN2, FAS, SLC16A1, CACNG4, RUFY3, KIF22, SCN3B, ANKRD1, ORC1, TLE4, TNFAIP8, MICALL1, IL17RB, HMOX1, SAC3D1, CDK2, TOX2, ZNG1A, SCN9A, MASTL, WWP1, FBXO22, MDM2, MED23, TMEFF2, CAV1, SDC1, PODXL, FOXD1, PSD3, SMAD3, IL13RA2, KCNS3, FKBP5, CMPK2, ASCC3, HMCN1, MCM6, RAD54L, TSPAN11, CCDC90B, GLTP, MBD5, TMTC3, SLC44A3, SERPINI1, FUT9, LRPAP1, CYFIP2, MITF, TFPI2, NRG2, DOK5, SLC24A1, EID2B, SESN2, IL21R, GCNT2, LGR5, PRKCD, CCDC50, PLTP, GINS2, TEX15, IGDCC4, PRODH, RASSF8, SESN1, NR2C2AP, NEFL, STARD4, CALD1, OSTM1, HSPA4L, CDKN1A, RRAD, PLCXD2, JAKMIP1, UNG, GASK1B, CYP4F2, CCNE1, TRIM35, SPRY2, IL1B, FBN1, KIF15, CNTNAP2, CCDC3, CSF1, BLCAP, TCF7L2, SSPN, PMAIP1, SEMA6D, TMEM200A, ABI3BP, PROSER2, KRCC1, TCEA3, FEZ1, CLMN, NEXN, RAB39B, SRSF8, HS3ST4, CFAP92, GAL3ST4, SCN2A, HINT3, ARHGEF3, EPM2AIP1, RAD51, PPFIBP1, FLRT2, TRERF1, BTG1, PRKAB2, CDCA7L, SLC35D2, WIPI1, FRMD6, FBN2, PASK, CD109, ZFYVE1, DDB2, S100A6, FBXW7, TRIP6, FRMD5, MMP1, ZNF395, ATP8B1, BCLAF3, FGF2, ACAD11, RNF19B, GLMP, MCM5, JAG1, VRK1, S100A10, PCSK1, LACC1, SLC12A4, PGPEP1, RGS4, CSGALNACT2, SEMA3C, CDCA5, SLC25A45, EI24, TEX9, P4HA2, JCAD, MKNK2, INPP1, STK17A, MYO6, GINS3, GRM8, GAS1, VWCE, TRIM22, PEG10, FUS, TMEM74, TNFSF4, NTPCR, JAM3, JPH1, ERN1, CHAF1A, RAP2B, DRAM1, CFHR1, CDH8, PAG1, BRCA1, URB2, RASEF, ATF3, PKIA, TGFB1, BBS12, ZFP36L1, ERCC6L, CALN1, N4BP2, FBXO5, GDNF, DSCC1, YPEL3, YAP1, SUGCT, TIGAR, CFH, FZD6, AKR1B10, TMEM47, KITLG, APOBEC3C, CCNK, BCL3, ATOSA, CPE, PLK3, GLS2, TMT1A, BLOC1S2, GFRA3, NIBAN1, CDIP1, TMPO, ZFAND4, NINJ1, KSR1, MMP14, VPS13C, KCNJ2, ENC1, GAS6, INPP5D, SMIM3, BLM, ARIH2, DONSON, ANP32E, FIGNL1
